Paper: PMC7870953 (part 1 of 4)
Source: Rummagene, which extracts columns of genes from supplementary tables. Genes are given as human symbols even where the study used another organism, and not in the table's order.

Column: 41540_2021_Article_169.nxml--Transcription_factors
Caption: type-relevant TRNs above and known driver TFs for that cancer as cataloged in the DriverDBv**2**  Top 15 TFs identified using InPheRNo and the evidence for their role in breast cancerRUNX1ZNF552GATA3MYBCERS2FOXA1SLUGAFF3ZNF281ZBED2ZBTB41PRRX1TRPS1ESR1PPARA
Genes (15): GATA3 RUNX1 PPARA TRPS1 FOXA1 CERS2 ESR1 ZBED2 PRRX1 MYB AFF3 ZNF281 ZBTB41 SNAI2 ZNF552

Column: 41540_2021_169_MOESM6_ESM.xlsx-ACC-Top_100_TFs_InPheRNo
Caption: gene (see Methods), and ranked TFs by the number of target genes. The top 1**5**  Supplementary Data 5
Genes (100): FOXA1 TCF21 MYB TEAD3 ZGLP1 FOXN2 ZNF524 CDIP1 BATF HMGA1 RUNX1 NCOR2 GRHL2 GATA6 ZEB2 CUX2 ZBTB4 ELF1 HNF4G ZNF540 PLAGL2 FOXP4 EHF TOX3 KLF5 CREB3L1 BHLHE41 ZHX3 SMARCC2 TUB PAX6 ARID1A ZNF281 RORA ZNF552 ETV6 POU6F1 ZNF710 ZBTB42 ID4 ARID5B NR1I3 SPDEF POU2F3 RCOR2 IRF6 ZNF563 CERS2 RREB1 REST ZBTB7A PRRX1 SOX4 ZNF423 CERS6 TBX3 OVOL2 FOXP1 TSC22D4 ZEB1 SATB2 YBX3 RORC TCF3 PROX1 ELF4 ZNF532 NFIX PPARA THAP3 ZNF576 NPAS3 SPI1 IKZF1 ZBED4 HOPX IRF4 ZNF688 NR5A2 NR2F6 AHR SALL2 FOXQ1 VDR AFF1 ZBTB47 RERE OVOL1 ELF3 TCF4 MBD3 SOX9 MYT1 ZBED2 KLF15 PRDM1 TCF12 RARG IRF8 ZNF653

Column: 41540_2021_169_MOESM6_ESM.xlsx-ACC-Top_TFs_MRA
Caption: gene (see Methods), and ranked TFs by the number of target genes. The top 1**5**  Supplementary Data 5
Genes (100): ZNF576 FOXP4 ATF6B CERS6 NANOG ARID5B ELF1 GRHL3 ZNF275 CUX2 ZBTB46 NR5A1 STAT3 CREM IRF4 PAX6 ZNF584 BARX2 SP3 PAX9 LITAF NR1I3 CAMTA1 TOX2 THAP8 REL ZNF146 EHF IRX2 RUNX2 MEF2B PINX1 CDIP1 ZMIZ2 MECOM GRHL2 SPDEF HESX1 PLAGL2 ZNF653 MYSM1 PIAS3 BACH1 TFCP2L1 NCOR1 OVOL2 OVOL1 ZFHX4 BHLHA15 RELA HOXD4 NFKB1 THAP12 ZGLP1 NHLH1 SOX9 KLF5 MAFA CREB3L1 E2F6 NR0B1 ZNF217 DDIT3 ZNF775 UBP1 DBP MBD3 RHOXF1 TP53 THAP7 ZBED4 RUNX1 MTA2 IKZF1 SOX4 MXD1 PRDM2 POU3F1 THAP3 POU3F2 MTF1 ST18 TFDP1 STAT1 FOXN4 ZNF18 GRHL1 SMAD3 ELF3 TEAD3 PRDM1 MYT1 VTN ELF5 NPAS1 ZNF446 ZNF710 NFE2L3 ZNF688 FOXQ1

Column: 41540_2021_169_MOESM6_ESM.xlsx-ACC-Top_TFs_Context-restricted
Caption: gene (see Methods), and ranked TFs by the number of target genes. The top 1**5**  Supplementary Data 5
Genes (100): BCL11B KLF4 JUN FOXC1 HIVEP3 HOPX RUNX1 BCL6 VEZF1 SUB1 FOXP4 PIAS3 SIX4 CERS4 SOX13 OSR2 EVX1 PEG3 HMGB3 IRF2 FOXJ2 ZBTB42 AHR DDIT3 TOX2 LITAF TERF2 PLAGL2 TUB CEBPD PREB PATZ1 FOXO3 MBD2 HES1 CREB3L1 ZNF311 ESRRA VTN DNAJC1 STAT2 EOMES ZNF691 PGR NR1H4 ZFY TFAP2C MAFB MESP2 SOX4 HMGB1 HOXA5 HEY1 RHOXF1 SP6 HEYL SIX1 ZNF572 ESR2 THAP12 MBD4 DMRTA1 CREBL2 LHX6 GTF2IRD1 ARID5B MAX ZNF599 ZBED1 TFAM GATA6 PROX1 AFF3 HMGB2 TSC22D1 YBX3 NRF1 HOXB2 HMGXB3 RELA NRL KLF7 TULP3 NFATC2 ARID3A MEIS2 VDR ETV1 HAND1 CEBPA ZEB1 RERE ESRRG FOSL2 TFCP2 NFE2L3 ETV6 SMAD6 PRRX1 KLF10

Column: 41540_2021_169_MOESM6_ESM.xlsx-ACC-Top_TFs_Differential_network
Caption: gene (see Methods), and ranked TFs by the number of target genes. The top 1**5**  Supplementary Data 5
Genes (100): FOXP4 TCF4 ZFY TULP3 HOPX HOXB13 KLF7 TUB AFF3 BHLHE41 ZNF281 HEY1 NFKB2 SIX1 HOXB9 CEBPA ZNF775 TSC22D1 STAT2 PRRX1 ETV1 ZNF671 SIX4 RHOXF1 HOXA1 ZFPM1 MEIS2 HOXD9 CEBPD BCL6 JUN MYT1 HOXB2 RUNX1 CERS4 YBX3 TFCP2 HHEX EOMES IRX3 VDR ZEB1 HOXA9 PAX8 GATA2 HOXA13 GATA6 NFE2L3 ZNF552 TRPS1 HAND1 VTN HOXD13 TEAD3 DNAJC1 PLAGL2 ZBTB42 GTF2IRD1 EVX1 ETV6 HEYL FOSL2 SMAD6 ZNF880 MAFB HOXA4 ARID5B PGR ZNF30 HMGB3 RCOR2 ZNF276 ZBTB16 TGIF2 NR4A1 ETV7 RELB RORC HOXD8 PREB OSR2 HOXA5 HOXB4 AHR SP6 TFAP2C ATOH8 HOXB3 HOXA6 NR1H4 PEG3 PROX1 HES1 ZNF394 HOXD11 FOXC1 BCL11B ZNF691 PATZ1 KDM5D

Column: 41540_2021_169_MOESM6_ESM.xlsx-ACC-Top_TFs_Most_significant_change_in_expression
Caption: gene (see Methods), and ranked TFs by the number of target genes. The top 1**5**  Supplementary Data 5
Genes (100): MYT1 TOX3 ELK1 ZNF275 IRF7 BHLHA15 NR1H4 TFCP2L1 STAT3 ZSCAN16 POU6F1 CREB1 HMGA1 TFAP2A OVOL2 LITAF PATZ1 ZNF226 FOXP4 FOXO4 RUNX1 ZNF552 GRHL2 AP5Z1 ZNF576 ZFHX4 NR5A1 HESX1 ELF1 SMARCC1 PROX1 ZNF540 ZBTB18 ZBTB42 TFDP1 ZNF641 ETV3 RORA SP3 ZNF281 ARID1A NFE2L3 GATA6 NR0B1 RELA TEAD3 ZEB2 ZNF75A MYCL HOXA7 VTN ZNF710 NCOR1 ZNF75D ZNF644 NR1D1 HOXD4 ELF5 NANOGP8 NR2C1 FOXJ1 HNF4G ZNF532 DDIT3 MSX1 MYBL1 SOX4 DBP MEF2B ZNF189 TWIST1 GRHL1 ZNF836 FOXQ1 MEIS1 PEG3 HHEX EHF TBX3 HOXA4 SSRP1 ZNF616 PAX6 DLX5 NKX3-1 OVOL1 HOXA5 HOXD9 ZHX3 KLF5 ELF3 CREM KLF13 ZNF219 HMBOX1 GRHL3 ZNF217 ZNF160 SATB2 HOXD8

Column: 41540_2021_169_MOESM6_ESM.xlsx-ACC-Top_TFs_Simplified-InPheRNo
Caption: gene (see Methods), and ranked TFs by the number of target genes. The top 1**5**  Supplementary Data 5
Genes (100): TCF4 ZGLP1 ZNF25 PLAGL2 CREB1 ZNF471 ZNF600 CREB3L1 STAT6 FOXA1 E2F8 NPAS3 KLF15 HES2 NFE2L3 ZNF512 ZEB2 ASCL2 RELB NR2F6 IRF1 RUNX1 MBD3 ZSCAN18 ZEB1 POU6F1 FOXN1 GRHL2 SP1 KLF5 YBX3 SPDEF ZSCAN30 PEG3 OVOL1 RCOR1 MECOM ELF3 ZBTB16 PKNOX2 RUNX3 DEAF1 THAP7 EHF ZBTB42 ZBED4 ZNF653 BMAL2 ETV1 REL ZNF540 MYT1 ETV7 NFKB1 GATA6 ZNF688 HLF ETV6 PRDM1 IRF6 ZNF181 POU2F3 VDR SP3 FOXM1 OVOL2 ZNF559 ZNF404 HMGA1 ZNF132 ZNF217 REST MEF2C ZNF671 AHR TEAD4 ZHX3 TUB MYB ZBED2 FOXQ1 ZNF302 BATF ARNT2 ZNF569 SOX5 ZBTB47 ZNF552 MYBL2 RREB1 PITX1 SMARCC1 SALL2 TEAD3 ZBTB7B ELF1 CDIP1 THAP3 ELF4 ZNF446

Column: 41540_2021_169_MOESM6_ESM.xlsx-ACC-Top_TFs_Context-specific
Caption: gene (see Methods), and ranked TFs by the number of target genes. The top 1**5**  Supplementary Data 5
Genes (100): FOXO3 MESP2 MTA3 ELK1 RXRA KLF13 ZNF516 TFEB ZNF189 KLF7 MYRF SREBF1 HOXD1 ZBED1 FOXJ1 ZMIZ2 NHLH1 ZXDC EAF2 TFCP2L1 FOXP4 MAFA NPAS2 NFE2L1 RARB ZBTB18 TP73 BARX1 ATF4 HMGXB3 NFIA VTN HSF2 NFIB FOXO4 BHLHE22 FOXN3 POU5F1 NKX6-3 PLAGL1 PKNOX1 CARHSP1 RFX2 MAX CREB5 HESX1 MAFG BCL11A PINX1 DDIT3 NFYB NPAS1 IRF5 TBX6 LITAF YBX2 MITF TFAP2E TRERF1 POU2F2 FOXC1 CREB3L2 SALL4 ZNF697 GRHL3 FOXO1 NR0B1 ZNF18 HMGB3 NR1I3 JDP2 NANOGP8 MYCL NR2C1 TBX15 MEF2B THAP12 TOX2 SMAD3 BHLHA15 LEF1 HES4 ST18 NR5A1 GATA5 ARX ZNF641 TCF7 RARA NFE2 SOX13 TCFL5 SUB1 FOXN4 ZNF275 CREM POU3F1 ZSCAN31 FOXQ1 ZBTB7C

Column: 41540_2021_169_MOESM6_ESM.xlsx-BRCA-Top_100_TFs_InPheRNo
Caption: gene (see Methods), and ranked TFs by the number of target genes. The top 1**5**  Supplementary Data 5
Genes (100): ZNF521 NEUROD6 KDM5B FOXA2 AFF1 NR5A2 IRF6 ESR1 MBD3 SPDEF ZEB1 ETV6 PPARA ARID4B POU2F3 ZBED2 GRHL1 OVOL2 THRA FOXP1 CERS4 KLF15 SATB2 TFAP2A FOXQ1 E2F4 ETV3 PRRX1 PRDM8 MEIS3 HEYL DNAJC1 TFAP2C VDR RUNX1 TSC22D4 EMX2 SPI1 ERG ZNF524 MLXIPL TRPS1 MYRF GLI3 RARA PROX1 YBX3 CREB3L4 GATA3 ZNF775 ELK3 AFF3 FOXA1 ZNF281 SNAI2 ZFPM1 TUB CERS6 FOXF1 PGR BHLHE40 PIAS3 ZNF276 TCF21 ELK4 AR ZBTB41 ATF6 ELF1 REST ZBTB4 MSC ZBTB42 FOXN2 ZNF319 MYB HOPX AHR ZNF552 BATF NR3C2 KLF5 IRX3 HIC1 PBX1 BHLHE41 RCOR2 RORC CERS2 CREB3L1 SP100 GRHL2 ATOH8 CREB3L2 NKX2-1 BCL6B BNC2 FOXE1 RARG NR1I3

Column: 41540_2021_169_MOESM6_ESM.xlsx-BRCA-Top_TFs_MRA
Caption: gene (see Methods), and ranked TFs by the number of target genes. The top 1**5**  Supplementary Data 5
Genes (100): IRX3 TFAP2A ELF2 SMARCE1 CREB3L4 PRDM16 PPARA FOXA2 TFAP2C CERS6 TRPS1 IRX5 DDIT3 MBD4 ZNF836 ZFP62 DNAJC1 EN1 TRERF1 ZNF319 GLI3 GATA3 DMRT3 ZNF436 RARA FOXI1 HIVEP3 SREBF1 BNC2 ZNF552 HOXC13 AR SIX2 NFYA KDM5D TULP4 SP3 HOXC12 PIAS3 NR2F2 ZNF92 NR1H4 SIM1 CTCFL KLF8 UBP1 ZNF276 ZNF107 TFAP2B ZBTB2 RUNX1 ZNF544 MTF1 ZNF239 LEF1 LMX1B ZNF766 DMRTA2 ZBTB41 NR2C1 SHOX2 ZNF281 IRX2 ZNF652 KDM5B TOX4 DRGX ZNF513 TOX2 MYRF ARNT PLAG1 TFEB ZNF561 ETV3 MLXIPL CERS2 ELF5 GRHL1 ZNF354A ZNF469 ATF7 ID1 BHLHE40 ONECUT3 HBP1 ZFX TBX5 ZNF184 PBX1 PGR HOXC10 ZNF219 CLOCK ESR1 ATF6 STAT3 CSDE1 SIX4 FOXF1

Column: 41540_2021_169_MOESM6_ESM.xlsx-BRCA-Top_TFs_Context-restricted
Caption: gene (see Methods), and ranked TFs by the number of target genes. The top 1**5**  Supplementary Data 5
Genes (100): KLF17 TAL2 IRX2 ESRRB BCL6 KLF8 OLIG1 IRF6 DMRT2 CREB3 MBD2 NR1H3 MLXIPL SOX5 SIX2 NEUROG2 ETV4 GRHL3 NKX3-1 PBX3 ALX1 SP6 HEY1 DLX2 OSR2 CREB3L1 HOPX TFDP2 HMGXB3 SOX15 CUX2 ZBED1 ZNF648 MEIS1 FOXO4 SOX6 INSM1 NPAS3 SUB1 PKNOX2 POU2F3 RXRG WT1 HES1 TFAP2C NFE2L1 MYCN NFE2 MYT1 POU4F3 FOXD2 FOXI2 HMGB3 FOXI1 GATA5 POU6F2 NKX2-8 NR2F2 DLX3 TBX4 ZNF697 RORB THRA NHLH2 TLX1 GCM1 FOXO6 MYRF LITAF LHX6 TBX1 SP5 LEF1 NPAS2 VDR TUB BHLHA15 ZNF541 PAX9 IRX6 PLAG1 RARB BARX2 HES2 HNF4G ASCL4 TP53 RFX6 BMAL1 SMAD6 LIN28A DMRTA1 NFATC1 ELF3 ZNF662 HOXD10 ZNF114 PEG3 PPARG FOXA3

Column: 41540_2021_169_MOESM6_ESM.xlsx-BRCA-Top_TFs_Differential_network
Caption: gene (see Methods), and ranked TFs by the number of target genes. The top 1**5**  Supplementary Data 5
Genes (99): SP5 ZNF662 TFAP2C NR1H3 HEY1 NR0B2 POU3F3 DLX2 PKNOX2 FOXL2 TBX1 NEUROG2 OLIG1 DLX1 NKX2-8 POU6F1 KLF5 HOXD10 ZBTB2 VTN BARX2 IRX3 HMX1 MLXIPL PAX8 NR2F2 ISX PAX9 ETV4 SIX2 FOXA3 DMRT2 RORB TP53 SOX3 MYT1 CUX2 RFX6 JARID2 TRPS1 TLX1 POU2F3 NR4A2 VDR POU3F2 RXRG NFIX MEIS1 HOXB9 ZNF334 SOX2 HNF4G CERS3 ELF3 OVOL1 CDX1 HMGB3 SOX15 SOX6 ZNF90 SOX5 PEG3 WT1 SMAD6 IRX6 TP63 SIX1 GATA5 FOXI1 NFATC1 ALX1 PLAG1 ZBTB18 BCL6 FOSL2 HES2 FOXF1 INSM1 THRA GATA4 PITX1 HOXB13 HOXC9 KDM5D ELF4 ZNF92 IRF6 GATA6 NPAS3 SUB1 CREB3L1 ZNF560 KLF8 IRX2 OSR2 HOXD13 TFAP2B LIN28A TUB

Column: 41540_2021_169_MOESM6_ESM.xlsx-BRCA-Top_TFs_Most_significant_change_in_expression
Caption: gene (see Methods), and ranked TFs by the number of target genes. The top 1**5**  Supplementary Data 5
Genes (100): IRX1 SP8 TBX15 ZNF525 GRHL2 EMX2 KLF8 PRRX1 GATA3 DBX2 CREB3L4 ZNF823 PKNOX2 ZNF101 TRPS1 NFYA ID1 HOXC9 ZNF281 PBX1 HOXC12 ALX4 ESR1 ZFY NR0B2 ZNF836 ZNF43 AR FOXI1 E2F4 PLAG1 AFF3 ZNF85 NR1H4 GRHL1 ZNF319 HOXC4 TOX2 HOXC10 HIVEP3 PGR HNF4A FOXF1 ATOH8 CERS2 PPARA SHOX2 ESRRA ZNF552 EN1 LMX1B EBF3 IRX4 ZNF766 PROX1 ZNF92 SIM1 HOXC13 ZBTB41 IRX5 KLF15 ZNF24 IRX3 ZNF443 ADNP TCF21 ZNF239 DMRT3 HOXC6 ETS2 BHLHE40 ZFX TFAP2B ZNF469 IRX2 TFAP2A ETV3 HOXC11 RUNX1 MYB TBX5 DNAJC1 GLI3 TFAP2C KDM5D ZNF436 ZNF107 PIAS3 NKX2-3 MYRF PRDM16 KDM5B BATF FOXA2 SPDEF FOXQ1 BARX2 ZNF652 FOXA1 HOXC8

Column: 41540_2021_169_MOESM6_ESM.xlsx-BRCA-Top_TFs_Simplified-InPheRNo
Caption: gene (see Methods), and ranked TFs by the number of target genes. The top 1**5**  Supplementary Data 5
Genes (100): NFKB1 TUB PGR NR0B2 ZBTB41 TFAP2A OVOL2 FOXQ1 ETV6 ZNF217 TFAP2B ZNF436 GRHL1 BHLHE40 PBX1 ELF4 CERS2 MYB HNF4A HES6 SNAI2 GATA3 PRRX2 PPARA CDIP1 MYRF PROX1 KLF5 AR ETV3 AHR CREB1 ZNF304 NR1I2 SPDEF KLF15 BNC2 ELF1 SMARCC1 CERS4 ETS2 BATF RCOR1 ZNF24 ZNF606 ZBTB7B CERS6 ZNF418 AFF3 TFAP2C SP1 EHF ZNF75A ADNP TSC22D4 ARID4B ZNF25 PRRX1 ARNT TRPS1 BARX2 POU2F3 FOXA3 IRX5 GRHL2 ZBTB42 REST ATOH8 SP3 FOXA1 POU6F1 GLI3 MBD3 GATA6 OVOL1 ESR1 ELF3 ZNF552 FOXP1 RUNX1 ZNF775 IRF6 VDR E2F4 KDM5B CDX2 SALL2 ESRRA LMX1B ZNF569 FOXA2 ZNF587 CREB3L4 RARG PKNOX2 FOXF1 ZNF135 IRX3 PIAS3 REL

Column: 41540_2021_169_MOESM6_ESM.xlsx-BRCA-Top_TFs_Context-specific
Caption: gene (see Methods), and ranked TFs by the number of target genes. The top 1**5**  Supplementary Data 5
Genes (100): THAP12 TBX6 NKX3-2 ARX DMRT2 HOXD1 MAFA MAFB CERS2 NR3C2 TFCP2L1 TLX1 TBX4 FOXI1 HAND2 ATF4 NFIA VTN BCL11A NPAS1 SIM1 ZSCAN31 ELF5 PGR PRDM16 MEF2B RUNX2 RXRA PLAGL1 ZNF516 NFE2 TFEB TP73 RARA DRGX LEF1 YBX2 ZBED1 IRX2 OSR1 HOPX HIVEP3 RFX2 ZNF189 FOXN3 TFAP2E PPARA MYRF PRDM8 FOXC1 MITF LITAF GATA4 TOX MAX TSC22D2 JDP2 NFYB PKNOX1 MYCL SMAD7 FOXO1 SREBF1 MSX2 TRERF1 NPAS2 BARX1 BHLHA15 ZBTB10 ZBTB18 KLF7 RXRG HMGXB3 HMGB3 RARB MYBL1 TBX15 ELK1 PLAG1 SUB1 SOX13 MTA3 WT1 FOXJ1 ARID5A PBX3 EAF2 ZNF697 SMAD3 ESRRG CERS6 GATA5 NR0B1 CREB3L2 TCF7 TCFL5 IRF5 BMAL1 TOX2 SALL4

Column: 41540_2021_169_MOESM6_ESM.xlsx-COAD-Top_100_TFs_InPheRNo
Caption: gene (see Methods), and ranked TFs by the number of target genes. The top 1**5**  Supplementary Data 5
Genes (100): E2F2 ELF4 NKX2-1 MLXIPL NR3C1 GATA6 TCF4 CDX2 ZEB1 E2F4 HNF4A NPAS3 FOXA3 ZBTB7A AHR NR1I2 HOXA13 OVOL1 MYRF ETS2 ZNF532 CUX2 BHLHE41 ELF3 IRX3 HOXB9 AR IKZF2 E2F8 ZNF25 CERS4 RORC ZNF540 ZSCAN18 E2F1 KLF15 CREB3L1 ESRRA PPARG TEAD4 TP63 MLXIP MNX1 FOXM1 ARNT2 TOX3 NFE2L3 AFF3 IRF8 HNF4G FOXF1 KLF5 BCL6 FOXQ1 POU6F1 ZNF524 ZBTB4 CREB3L3 TRPS1 RORA EMX2 MYB NR0B2 RUNX1 PROX1 ZBTB47 CDX1 ZNF512B SATB2 NR5A2 ZBED2 FOXA2 RREB1 CDIP1 VDR ESR1 STAT6 GRHL2 VAX2 FOXA1 ZIC3 MEIS3 HMGA1 SALL2 EHF HEY1 TUB ZEB2 ASCL2 FOXP1 ATOH1 ZBED4 MYBL2 HNF1A FOXE1 ELF1 TCF21 GATAD2B NEUROD6 ZNF362

Column: 41540_2021_169_MOESM6_ESM.xlsx-COAD-Top_TFs_MRA; 41540_2021_169_MOESM6_ESM.xlsx-COAD-Top_TFs_Context-specific
Caption: gene (see Methods), and ranked TFs by the number of target genes. The top 1**5**  Supplementary Data 5
Genes (99): TBX10 FOXN4 NPAS2 FOXC1 TFAP2E TP73 SATB2 CARHSP1 SOX5 TFCP2L1 HOXD1 MXD1 NR1I2 HOPX IRF5 MITF YBX2 MAX CREB3L2 ZBED1 NR0B1 NFE2 LEF1 CERS4 PBX3 RARA ZSCAN31 GLIS3 RFX6 FOXQ1 MLXIPL LITAF GATA5 FOXJ1 PLAGL1 DMBX1 TRERF1 TBX15 NFIA SUB1 ZBTB10 CREB5 PPARG TCFL5 NKX3-2 RFX2 FOXD2 ZBTB18 MYCL JDP2 TFEB SOX13 BCL11A HMGB3 NFIB TCF7L1 SIM1 TBX6 MAF NFE2L1 FOXN3 NFYB TCF7L2 ESRRG ATF4 TOX2 MLXIP RFX5 MYRF RXRA RARB SREBF1 VTN MTA3 FOXO1 NR3C2 CDX1 SMAD3 THRB ELK1 FOXO4 ARX HMGXB3 DRGX ZNF516 BARX1 FOXK2 THAP12 NPAS1 TCF7 TBX4 POU3F1 EAF2 ARID5A VDR GRHL3 SALL4 ZIC2 MECOM

Column: 41540_2021_169_MOESM6_ESM.xlsx-COAD-Top_TFs_Context-restricted
Caption: gene (see Methods), and ranked TFs by the number of target genes. The top 1**5**  Supplementary Data 5
Genes (99): CAMTA1 ALX1 HMGXB3 FOXQ1 TULP3 BARX1 PPARG TP53 TBX10 GRHL3 ZBED1 GATA4 TBX15 GBX2 DMRT2 FOXP2 HAND1 SOX14 TBX6 SOX2 VDR CREB5 YBX2 MTA3 SP8 FOXO6 NPAS2 NEUROD1 BCL11B PITX2 YBX3 POU5F1 PAX7 ZNF114 HES2 THRB BHLHA15 NFIB ZNF860 ARID5B KLF11 CREB3L3 HMGA2 TBX4 RFX2 RORC HES7 PREB RARG TFAP2C IRX5 FEV TERF2 PAX8 HLF KLF15 EGR4 CREB3L2 CDX1 IRF8 NFIA GATA5 NKX6-3 VTN HOXB13 POU6F2 ISL1 NR5A2 TEAD2 MXI1 STAT5A SOX6 SOX1 RFX5 ONECUT3 HOXC11 FOXH1 MYCN ID2 NR1H3 SOX30 NR1H4 NR0B2 PRDM16 TBX19 FOXJ1 WT1 IRF6 ZBTB20 NKX2-1 FOXL1 SMAD3 TLX3 MYT1 HES6 SOX15 ARID5A PDX1 EAF2

Column: 41540_2021_169_MOESM6_ESM.xlsx-COAD-Top_TFs_Differential_network
Caption: gene (see Methods), and ranked TFs by the number of target genes. The top 1**5**  Supplementary Data 5
Genes (99): SOX15 DBP SHOX2 SOX14 CREB3L3 CREB5 NR5A2 MSX1 FOXA2 ZNF425 NFIB HMGA2 PTF1A PAX7 ZBTB20 ELF5 TBX4 ZNF90 GATA4 PITX2 HEY1 FOXH1 PRDM16 SOX8 NR1H4 THRB SP8 PREB NR0B2 TFAP2C TULP3 ZNF404 NKX6-3 HOXA13 HES2 ALX1 MYCN POU6F1 SOX2 HOXB13 BCL11B IRX3 SOX1 NEUROD1 NKX2-1 ZNF334 IRF8 MYT1 WT1 FOXA1 KLF11 KDM5D ZNF772 DLX6 ZNF85 EGR4 NFIL3 GBX2 CDX1 ZNF586 TBX20 YBX3 EVX1 POU5F1 VTN HOXC11 RORC ONECUT3 FOXI1 ZNF423 CREB3L4 HLF DMRT2 KLF15 TBX15 ZNF114 ZBTB16 FOXL1 HOXC12 EN2 RARG HOXA11 PDX1 DMRTA2 PAX8 FEV HOXD13 SIX1 ISL1 MXI1 ZNF655 STAT5A SOX6 IRX5 ID2 TP53 HAND1 VDR HOXB4

Column: 41540_2021_169_MOESM6_ESM.xlsx-COAD-Top_TFs_Most_significant_change_in_expression
Caption: gene (see Methods), and ranked TFs by the number of target genes. The top 1**5**  Supplementary Data 5
Genes (99): HOXB8 ZNF362 IRX1 TRPS1 HOXA7 ZNF677 KLF5 MXD1 NEUROD6 ZNF304 PPARG HOXA9 CDX2 PROX1 ETV4 ZNF671 NFE2L3 ETS2 ZNF532 HNF4A ZNF57 SALL2 PHOX2B FOXF1 ESRRA HES2 MECOM VDR NR1I2 HNF1A HOXB6 TSC22D3 CREB3L3 NKX2-3 HOXB5 BCL6 ZNF528 TOX3 ATOH1 ZNF25 ZNF512B FOXA2 CERS4 ZIK1 ASCL2 CDX1 BCL11B ZNF772 FOXL1 NEUROD4 MYC SATB2 TUB OVOL1 SIX4 MYB NFIC GATA6 HOXA11 PIAS3 FOXD2 E2F8 PDX1 ZNF75A IRX3 PITX2 FOXA3 CEBPG GSX1 AR HMGA1 TCF7 TFDP1 ZNF569 HOXB13 NR0B2 ESR1 SIX1 ZSCAN18 ELF3 MNX1 HOXA10 E2F4 ISX ZNF626 HNF4G YBX2 TCF7L1 ZNF135 BATF2 HOXA13 MLXIPL ZNF418 ZNF134 PITX1 NR3C1 HOXB9 SP6 HES6

Column: 41540_2021_169_MOESM6_ESM.xlsx-COAD-Top_TFs_Simplified-InPheRNo
Caption: gene (see Methods), and ranked TFs by the number of target genes. The top 1**5**  Supplementary Data 5
Genes (100): CDIP1 ZNF600 BMAL2 EHF ZNF512 ZNF610 ZIC3 TUB KLF5 AFF3 ISX ZNF362 ASCL2 E2F8 HNF1A ZNF512B ZNF132 ETV7 ZNF528 ZNF25 STAT6 MLX E2F4 DEAF1 HOXB9 ZFP90 ZSCAN18 HMGA1 OVOL1 ZNF415 FOXA2 ZNF418 NR5A2 ZNF334 ESR1 HNF4G SALL2 ZBTB47 CREB3L3 MXD1 PLAGL2 PBX1 FOXA3 FOXQ1 HOXA3 ZNF302 POU6F1 IRX1 ZNF304 ZNF134 BATF2 MYBL2 MYB VAX2 ZSCAN30 ZNF471 RORB TRPS1 CERS4 MECOM HOXB6 ZNF532 ETS2 MNX1 ARNT2 ZNF671 HES2 PITX1 IRF1 ZNF540 CDX2 ZBTB4 ZNF559 TCF4 SOX5 ELF4 NPAS3 ESRRA ELF3 HOXB5 AR NFE2L3 GATA6 ZNF24 ZNF135 ZNF404 IRX3 NR1I2 NR0B2 ZNF569 ZNF606 CDX1 PDX1 VDR HNF4A PPARG EBF4 ZNF84 TEAD4 PEG3

Column: 41540_2021_169_MOESM6_ESM.xlsx-ESCA-Top_100_TFs_InPheRNo
Caption: gene (see Methods), and ranked TFs by the number of target genes. The top 1**5**  Supplementary Data 5
Genes (100): YBX1 BCL11B EHF MXD4 NFAT5 ZNF688 E2F8 RARG POU2F1 ZBED2 THAP3 ZNF358 AFF3 KLF5 ZSCAN18 FOXN3 NR1I3 FOSL2 ARID1A ZBTB7A RREB1 ZNF540 FOXN2 ZNF446 ZNF267 MYBL2 NPAS3 CERS4 DEAF1 AR RUNX3 THAP7 YBX3 TEF HMGA1 ZNF142 ZBED4 CREB3L4 MBD3 AHR FOXQ1 VDR TUB GRHL2 ZBTB4 SALL2 RORC ELF4 ZNF524 E2F2 FOXK1 BAZ2A PRDM1 ZNF576 ZGLP1 ZNF691 ELF1 CUX2 CDIP1 TP63 MXD1 IRF6 ZNF580 CREB3 REL SNAI2 ZBTB11 POU6F1 ATOH8 SMAD7 NFE2L1 ZNF563 SP1 CEBPB RCOR1 PLAGL2 ZBTB47 ZNF423 ETV6 ZNF76 CREB3L1 PITX1 TEAD4 ZNF628 ZBTB20 ELK3 KLF15 ATF1 UBTF NEUROD6 FOSL1 FOXM1 ZNF32 NCOR2 OVOL1 BMAL2 HNF4G ZFPM1 RUNX1 ELK4

Column: 41540_2021_169_MOESM6_ESM.xlsx-ESCA-Top_TFs_MRA; 41540_2021_169_MOESM6_ESM.xlsx-ESCA-Top_TFs_Context-specific
Caption: gene (see Methods), and ranked TFs by the number of target genes. The top 1**5**  Supplementary Data 5
Genes (100): MTA2 ZNF664 HOXD1 MTA3 ELK1 ZNF576 ZNF581 RBPJ CEBPG NHLH1 TOX2 ARX ST18 PIAS4 POU2F2 SALL4 RARB HES4 HMGB1 NFE2 FOXJ1 NPAS1 PINX1 NRF1 FOXO4 ZNF35 MAZ MAFG ZNF143 NFYB ZBTB33 ZBED1 CARHSP1 YY1 GMEB1 ELF2 NPAS2 IRF9 STAT2 TCFL5 NFX1 ATF4 TP73 RFX2 HESX1 ZNF18 MEF2B TRERF1 BHLHA15 SMAD7 STAT3 MXD1 KLF6 HES1 ZNF740 BCL11A THAP12 UBTF NR0B1 CREB3 SMARCE1 TFCP2L1 SREBF2 TTF1 NFE2L1 FOXN3 TOX4 SP2 SREBF1 TSC22D2 ZBTB18 FOXK2 JDP2 PMS1 CEBPB EAF2 ZMIZ2 MITF PLAGL1 TULP4 SMAD3 MLX TBX6 NCOR2 ESRRG ZXDC SUB1 ATF7 IRF5 TBX15 CREBZF YBX2 THAP1 GTF3A MAX HMGXB3 NSD2 PRDM4 ATF5 PKNOX1

Column: 41540_2021_169_MOESM6_ESM.xlsx-ESCA-Top_TFs_Context-restricted
Caption: gene (see Methods), and ranked TFs by the number of target genes. The top 1**5**  Supplementary Data 5
Genes (100): ZNF589 ATF5 PPARD SP6 TOX4 ARID3B INSM1 HMGXB3 ZNF467 CAMTA2 TFCP2L1 ZNF596 SP2 TBX4 GABPA ZNF143 THRB ZNF267 MESP1 ATF4 THAP10 PAX5 CUX2 NFE2L1 NKX6-3 CREM ZMIZ2 ZNF335 MAFG ZBTB40 IKZF5 MYC ZNF333 PRDM4 SMARCE1 ZBTB3 ELF1 TP53 BHLHE41 ZNF487 AHRR HMGB2 SALL1 FOXC1 E2F7 JDP2 NR0B1 SOHLH1 HOXD4 ELF4 BHLHA15 SMAD5 SP8 PLAGL1 PKNOX1 TBX19 FOXK1 IRF7 FOSL2 BMAL2 SUB1 HIF1A HMGA2 DEAF1 ZNF764 STAT5B ZNF300 MESP2 SMAD3 ATF6 DMRTA1 NFAT5 ESRRG ZHX3 ZBTB8A ZFP42 DDIT3 OSR1 ZNF408 ZNF827 THAP4 THAP1 CAMTA1 SOX8 ZFAT GTF2IRD2B ZNF77 CLOCK ZNF513 ZNF597 ATOH8 ZNF554 OSR2 ZNF581 BAZ2A TBX20 RELA NFX1 IRX2 SNAPC4

Column: 41540_2021_169_MOESM6_ESM.xlsx-ESCA-Top_TFs_Differential_network
Caption: gene (see Methods), and ranked TFs by the number of target genes. The top 1**5**  Supplementary Data 5
Genes (98): ISL1 FOXL1 HMGA2 FOXG1 ZNF683 EBF4 ZNF467 NR1D1 GFI1 SMAD3 OSR1 RELB PAX5 MESP2 NFAT5 INSM1 TBX15 CUX2 TP53 THRB ESRRG SOX8 RFX1 HOXA2 THAP1 ZNF404 HOXA5 SOHLH1 ID1 ZNF845 ATOH8 ASCL2 ZBTB40 ZNF713 TBX20 ZNF14 DEAF1 ELF4 OSR2 BAZ2A DBP IRX5 NR2F6 HOXD4 SALL1 NKX6-3 ZNF589 IRX2 ZNF426 IRX1 ZNF827 EOMES ZNF217 ZNF714 GSC ZNF579 ZNF785 HOXC4 BMAL2 ZBED4 ZFP3 FOXJ1 ARID3B KLF5 HOXB4 ZFP42 BHLHE41 LIN28B BAZ2B TSHZ1 ATF5 ZNF101 CAMTA1 ZNF300 ARNT ID3 HOXA9 SP8 ZMIZ1 HOXC8 ZFAT HOXC6 ZSCAN30 FOXA1 ZNF772 FOSL2 ZNF764 MEIS2 TBX4 AHR GATA2 SP6 EGR4 MNT ATF6 IKZF5 PAX8 GABPA

Column: 41540_2021_169_MOESM6_ESM.xlsx-ESCA-Top_TFs_Most_significant_change_in_expression
Caption: gene (see Methods), and ranked TFs by the number of target genes. The top 1**5**  Supplementary Data 5
Genes (100): NRF1 ARID1B RCOR1 SOX7 FOSL1 PLAGL2 KLF4 ZNF329 USF1 ZNF471 CREB3 ZGLP1 ZKSCAN4 NCOR1 ZNF71 KLF3 CREB3L4 THAP7 ZNF626 MXD1 SP2 RXRB ZNF415 RREB1 YBX3 ZBED4 REL WIZ CIC ZNF142 HOXC11 ATOH8 PEG3 ZIK1 ZNF569 ZNF610 ZNF627 HMGA1 ZNF43 ETS2 BCL11B USF3 ZBTB7A ZNF335 ZSCAN9 NEUROD6 E2F8 SALL2 SP1 HIVEP2 AR ZNF691 ZNF460 NKX6-1 ZNF844 ZNF677 ZNF296 ZFPM1 ZNF576 THAP3 GSX1 PREB ZNF740 AHR HIF1A PIAS1 ZNF34 E2F7 ZSCAN18 FOXM1 ZNF76 FOXF2 NEUROD4 ZNF540 ZNF174 ELK4 PRDM1 CEBPD ELF4 ZNF48 NFAT5 POU2F1 NCOR2 ZBTB20 HOXA1 ZSCAN2 VENTX ZNF420 BMAL2 CEBPB KLF16 ZNF85 MYBL2 FOSL2 ZNF135 PITX1 LCOR HOXC10 ZNF628 KLF5

Column: 41540_2021_169_MOESM6_ESM.xlsx-ESCA-Top_TFs_Simplified-InPheRNo
Caption: gene (see Methods), and ranked TFs by the number of target genes. The top 1**5**  Supplementary Data 5
Genes (100): ZSCAN30 ZFP90 MXD4 ZSCAN18 ZNF569 NPAS3 NFAT5 ZNF181 ZNF441 OVOL1 ZNF404 IRF1 ZNF415 MYB AHR ARNT2 ZBTB48 VDR YBX3 RXRG PEG3 ZBTB16 ZGLP1 MXD1 MYT1 DEAF1 NFATC3 MBD3 E2F8 ZNF576 ZNF84 EBF4 KDM5A ETV7 HOXB9 TEAD4 BAZ2A ZBTB11 PITX1 HES2 TUB ELF1 PLAGL2 MEF2C SP140L BMAL2 RCOR1 ZNF446 SALL2 ASCL2 ZNF25 RREB1 THAP7 ZNF267 MYBL2 HMGA1 ZNF471 FOSL2 RORB ZBTB4 ZNF671 NFE2L3 FOXM1 ETV6 ZNF132 E2F2 THAP3 TEF ZBED4 REL ELF3 TEAD3 CDIP1 ZNF512 KLF5 ZNF32 RUNX3 ZNF358 ZNF559 ZNF653 POU6F1 SP1 ZBTB47 ZNF76 RELB RXRB EHF KLF15 ZNF540 ZNF688 MECOM ELF4 SP3 GATA6 ZNF610 ZNF600 ZNF418 ZNF302 RUNX1 ATOH8

Column: 41540_2021_169_MOESM6_ESM.xlsx-GBM-Top_100_TFs_InPheRNo
Caption: gene (see Methods), and ranked TFs by the number of target genes. The top 1**5**  Supplementary Data 5
Genes (100): PRDM1 RCOR2 CREB3L2 RORC ZBTB20 ZBTB42 KLF15 POU2F3 REST POU6F1 CSDC2 ELK4 HEY1 TCF4 KLF5 ZNF532 NR2F6 VDR TUB ZIC3 ZNF25 ZBTB4 HES2 INSM1 NR1I3 SMAD7 MYT1 FOXP4 MEF2C GATA6 ZBTB7A NPAS3 FOXP1 NFE2L3 ELF1 OVOL2 SP100 SALL1 FOXG1 TCF21 MYT1L ELF3 STAT6 NR5A2 ATF1 ZNF552 PAX6 ZBTB47 MYB OVOL1 GRHL2 E2F8 NFE2L1 ZEB2 THAP10 ZIC1 GATA3 ZNF540 IRF6 NEUROD6 SOX5 VAX2 PEG3 CREB3L1 AFF1 ZEB1 RARG ZBTB7B SIX5 ZNF524 RREB1 ZNF521 ZNF423 ARNT2 SOX8 MEIS3 AHR CDIP1 ZBED2 ELF4 LHX2 YBX3 ID4 ETV1 BATF RUNX1 EMX2 SALL2 TSC22D4 NFKB2 CEBPB UBTF TEAD3 EHF THRA PKNOX2 SMAD9 FOXA1 ZHX3 FEZF2

Column: 41540_2021_169_MOESM6_ESM.xlsx-GBM-Top_TFs_MRA
Caption: gene (see Methods), and ranked TFs by the number of target genes. The top 1**5**  Supplementary Data 5
Genes (100): SOX6 SOX11 MYOD1 KLF4 MSX1 PAX6 SOX8 OVOL2 PKNOX2 TGIF1 CSDC2 HEY2 ZIC1 SUB1 ZNF275 RFX2 STAT6 LIN28B GZF1 NPAS3 SOX1 IRF4 MYT1L SOHLH1 TFCP2L1 HES5 KLF11 INSM1 ASCL1 RORC GMEB1 NR4A2 MYCN FEZF2 ZFHX4 NPAS4 SP6 NR2E1 NEUROD2 SCRT2 ELF5 POU3F1 OLIG2 OTP TSC22D4 FOXP1 HOMEZ EN2 CAMTA1 E2F6 GRHL1 BATF OLIG1 SOX3 CREB3L2 NKX2-5 MBD2 ZSCAN10 PHOX2A GSX2 NHLH1 VDR FOXA1 THRA MXI1 ETV5 SALL1 VAX2 BARX2 POU2F3 HMBOX1 TOX MEOX1 POU3F3 TFAP2E GRHL2 POU3F2 LITAF ZNF165 RORB AIRE DBX2 RFX4 LHX2 THAP10 ZBED2 IRF6 GATA6 THAP11 CREB5 FOXP4 ZNF584 SETDB2 HES6 ZHX3 NKX6-2 OVOL1 EMX2 PAX9 NR0B1

Column: 41540_2021_169_MOESM6_ESM.xlsx-GBM-Top_TFs_Context-restricted
Caption: gene (see Methods), and ranked TFs by the number of target genes. The top 1**5**  Supplementary Data 5
Genes (98): TBR1 ARX TCF7L2 ZNF233 ID2 HLF POU6F1 SMAD6 EMX2 PPARA SMAD9 E2F5 DMBX1 IRX5 ARNT2 TOX YY2 L3MBTL4 NR4A3 LHX2 SP8 HEY2 TCF7 KDM5D DNAJC1 TEAD2 MEIS2 PAX8 LHX9 PREB NR2F2 ZNF404 BARX1 LITAF GLIS1 ZFPM2 TUB DMRT2 POU3F1 TFDP1 TSC22D4 PKNOX1 PROX1 NR1D2 PITX1 ZNF79 ZNF25 ZNF423 AFF2 NKX6-2 EMX1 NFYC ZIC1 NEUROD6 ATF4 PRRX1 PBX3 ALX3 FEZF2 SRY TBX19 SOX3 HMGA2 AHR ZBTB3 SOHLH1 ELK1 RARG SP6 THRB SIX6 ZNF717 FOXP3 ZNF257 ZNF540 TGIF2 OSR2 GSX2 PAX3 TWIST1 CDIP1 PEG3 TCFL5 IRF6 ZNF33B GLI1 HEYL PRRX2 ZNF394 NFATC1 ID1 GRHL3 TCF23 LHX6 OTX1 CREB3L4 MYT1L FEZF1

Column: 41540_2021_169_MOESM6_ESM.xlsx-GBM-Top_TFs_Differential_network
Caption: gene (see Methods), and ranked TFs by the number of target genes. The top 1**5**  Supplementary Data 5
Genes (98): FEZF2 NFATC1 ZNF436 KLF5 TEAD4 KDM5D ID1 TOX SP8 HLF NR1D2 POU3F1 PPARA HOXB9 BMAL2 DMBX1 ZFPM2 PBX3 TGIF2 CDIP1 PROX1 TWIST1 SOX3 PEG3 TEAD2 GRHL3 ZNF691 PITX1 GLI1 ELK1 GATA3 ID2 THRB ZNF394 SMAD9 E2F4 ZNF33B TCFL5 POU6F1 TBX1 DNAJC1 ZNF552 IRX5 NFE2L3 RARG ZNF880 IRF6 ZNF713 ZNF610 TFDP1 SP6 PAX8 EN1 ZNF560 GSX2 ZNF525 ZGLP1 LITAF IRX3 NEUROD1 PAX3 RCOR3 PKNOX1 CREB3L4 ZNF540 MEIS2 NR2F2 LHX2 IRX1 FEZF1 ID3 HOXD13 ZNF329 ZNF423 FOXP3 OSR2 EMX2 PRRX1 HOXA1 HEY2 NEUROD6 ZNF135 POU3F4 SMAD6 ZNF415 ZNF404 SOHLH1 AHR ZFY PRRX2 NR4A3 DMRT2 ZNF25 GLIS1 HMGA2 NKX2-1 OTX1 ZIC1

Column: 41540_2021_169_MOESM6_ESM.xlsx-GBM-Top_TFs_Most_significant_change_in_expression
Caption: gene (see Methods), and ranked TFs by the number of target genes. The top 1**5**  Supplementary Data 5
Genes (100): IKZF3 GRHL2 TEAD3 GSX1 FOXP4 ZHX3 ELF3 ID3 DBX2 STAT6 PGR POU6F1 NKX2-2 SOX21 FEZF2 REST OLIG2 ZNF217 IRF6 ZNF33B MYT1L ZEB1 NR2F6 ZEB2 POU3F2 THRA GRHL1 CREB5 USF3 TFAP2C ARNT2 HOMEZ KLF5 LCOR NFKB2 FOXL2 ZNF600 ZIC3 ST18 MSX1 ETV1 NEUROD2 RFX4 NR2F1 ASCL1 GATA6 NEUROD4 ID4 NEUROD1 SOX3 FOXN1 OLIG1 EHF TSC22D4 SOX1 PKNOX2 SOX2 SOX8 EMX2 TCF4 SOX15 POU3F4 NKX6-2 RORC FOXG1 BARX2 LHX2 NEUROD6 RREB1 OVOL1 SALL1 INSM1 HIVEP1 ZBTB7B ZNF33A FOXA1 ZIC1 VDR NPAS3 AIRE SALL2 ZBED2 POU3F3 SCRT2 NR2E1 ZNF165 OVOL2 TCF12 REL TUB IRF4 OTP HEY1 SOX11 FOXP1 TCF21 GSX2 CDIP1 SATB2 PAX6

Column: 41540_2021_169_MOESM6_ESM.xlsx-GBM-Top_TFs_Simplified-InPheRNo
Caption: gene (see Methods), and ranked TFs by the number of target genes. The top 1**5**  Supplementary Data 5
Genes (100): TSC22D4 EBF4 PITX1 ZEB2 SALL2 FEZF2 E2F8 IRF1 NFE2L3 HOXB5 POU2F3 RORB ZBED2 SP140L ETV7 MYB ETV1 ZNF559 NFKB2 OVOL1 DEAF1 ZBTB47 MECOM ZNF404 HOXB9 ETV6 PKNOX2 HES2 BATF FOXP4 CDIP1 ZNF302 TUB HEY1 STAT6 TEAD3 CSDC2 NFKB1 MYT1L ZNF471 MYBL2 POU3F2 GATA6 KLF15 RREB1 ZFP90 ZSCAN18 ZNF552 KLF5 ZSCAN30 MEF2C FOXG1 TGIF1 ZNF671 GRHL2 NPAS3 ZNF600 ZNF540 ID4 ZNF423 POU6F1 MYT1 AHR RUNX1 ARNT2 RELB ZEB1 EHF ZNF84 PEG3 ZNF25 SOX8 TEAD4 FOXA1 ZHX3 PLAGL2 ZIC3 HOXB6 ZBTB7B VDR OLIG1 ASCL1 SOX5 SP1 MEIS3 ZNF165 ZNF569 POU3F3 ASCL2 TCF4 SMAD9 NKX6-2 IRF6 ELF4 ZNF512 THRA ZNF217 NR2F6 OVOL2 ELF3

Column: 41540_2021_169_MOESM6_ESM.xlsx-GBM-Top_TFs_Context-specific
Caption: gene (see Methods), and ranked TFs by the number of target genes. The top 1**5**  Supplementary Data 5
Genes (100): PKNOX1 AFF2 MAFA TFAP2E ZSCAN31 GRHL1 POU3F2 SREBF1 RFX2 ST18 SOX5 NFE2 DRGX GATA5 KLF12 TBX6 ZNF516 SOX15 TOX2 NKX2-3 BARX1 OSR1 MEF2B RXRA NFIA MITF ZBTB18 ZNF697 KLF7 ARX CREB5 TCFL5 FOXJ1 NPAS2 PRDM8 OTX2 IRF4 MEOX2 RARB PLAGL1 VENTX TBX15 ZNF711 PKNOX2 ARID5A FOXN3 FOXN4 LITAF LEF1 CREB3L2 SOX13 TP73 NKX6-3 VTN THAP12 BHLHA15 MEOX1 POU5F1 DMBX1 FOXD3 ELK1 IRX2 SMAD3 JDP2 POU3F1 SUB1 BCL11A POU2F2 MYT1L BHLHE22 NR0B1 LIN28B ZIC2 HOXD1 PAX2 YBX2 ELF5 MESP2 SALL4 TBX4 NKX3-2 IRF6 ZBED1 ESRRG NFYB HOPX IRF5 PAX6 TFCP2L1 RFX4 SOHLH1 RXRG TRERF1 NPAS1 RFX6 PAX9 SALL1 NHLH1 SIM1 HAND2
